Gene lists read by software from the paper's tables and supplementary files (Rummagene). Names were converted to human gene symbols, whatever the organism studied; row order is not kept.

Genes (452): HNRNPA3 LGALS3 STXBP1 DBI MATR3 ZNF385A CPE RAB3A ADIRF ATP5F1A PCP4 LMNB2 MDH1 RELN GLUD1 HSPA8 EPB41L3 GPI HDGF ATP6V1B2 DCTN2 AKR1A1 SEZ6 GDI1 PRSS35 ATP6V1A ACTB HMGA1 FN1 DPP3 AXL SEC22B SERPINA1 CHGA ATP6AP2 PRKCSH PDXK RPH3A RAN YWHAB VAT1 AKR1B1 TUBB VSTM2B TKFC HBB PYGB VTN AK2 CHL1 CRYAA PEBP1 RANBP1 ACYP1 SPARCL1 TTR LGALS1 SUMO2 PSMA2 ACTR2 MAP4 PGK1 OXR1 PTMA CDHR1 SFPQ CSPG5 RPL31 PCSK1N BDH2 HNRNPK ENPP2 CNDP2 ENO3 CKM HSPD1 LSAMP GSTP1 EPHX1 ELAVL1 HNRNPAB COL1A2 MSTN VCAN CLSTN1 RPL29 PRKRA SEZ6L HSPA1B COL18A1 PCMT1 CHGB RLBP1 VARS1 YWHAQ GOT1 HNRNPA1 PPIA NEO1 PHGDH TARS1 ILF2 COL9A2 PGAM1 VGF SRSF2 GDI2 TXN YWHAG SFRP2 SCG3 ALYREF GSS OTUB1 KYAT3 ABI3BP SPTBN1 RBX1 TPI1 LDHB GNB1 PLXNB2 RPSA MYH9 COL5A1 CALR NFASC DCXR TPM3 WFIKKN2 PFKM DPYSL3 FLNA SPP1 ATP1A3 CRYAB PSIP1 ENO1 GLUL SPON1 CA2 HPX OPTC PRDX2 RPS20 ENO2 QSOX1 NME2 APP HSPE1 CTSL ALDH1A1 GPR37 PRDX1 PDIA4 TPT1 NPTX2 ACO2 AHCY MAN2B1 APOA1 PFN2 CRYBA1 PHPT1 RPS3A SEZ6L2 HNRNPA2B1 AHNAK HNRNPU ESD C4A MIF GALM DBNL PSMA3 UBE2V2 PROS1 PLD3 SYN1 PPP1R2 SNCA GUK1 GOT2 SRSF3 CCT8 CCT3 PCBP3 ORM1 EFEMP1 RPS3 SERPINH1 NPEPPS GSN PGLS CKB USO1 DAG1 SAG NEFM LDHA PAFAH1B3 LGALS3BP HSP90B1 DDAH2 ACAT2 LMNA LIN7A DDX39B ITIH4 ELAVL4 CRYBB3 ALDH3A1 RAB11A EEF1G STMN1 KHSRP RAB7A SELENBP1 RPS13 HSPG2 MAT2A H1-10 CDH2 CIRBP SEMA7A CRYBB1 CRYZ HSPA4L CTSD UNC119 GBE1 PSAT1 LASP1 VCP YWHAH NDRG1 SNAP91 CPAMD8 DPYSL4 EPB41L2 UBA1 CCT5 PRKAR2A NEFL RBP3 SCRN1 FAM3C PDC CLEC3B APOE PAICS DDX17 HNRNPH1 PURB A1BG MAP1A GRIFIN FARSA CRYBA2 COL9A1 FSCN1 HSPA5 CLU ATOX1 EEF1D UBE2V1 NRCAM HNRNPUL2 ARR3 C3 CFH FMOD GFAP CKMT1A HPRT1 LTBP2 TF CA3 EZR CORO1B DKK3 CHRDL1 ALDOC FUBP1 GAPDH HAGH LTBP4 SNAP25 HINT1 CRYBB2 CARHSP1 ACTN4 DPYSL2 ILF3 YWHAE SNCB YWHAZ DDB1 SPARC STIP1 PTPN11 PSMA6 GNGT1 FABP5 PDIA3 HNRNPD HP SERPINF1 PSMB5 PGRMC1 SCG2 THBS4 EEF1A1 NQO2 RPL7 MDN1 TBCB VSIG10L CLTC AGA AHSG CS RCVRN TALDO1 NONO CRMP1 RTCB NSF HSP90AA1 HSPA4 ARHGDIA RPS18 GNAI2 AGT SERPINB1 GANAB CADM1 COL11A1 BASP1 CLSTN3 P4HB UCHL3 APLP2 SCN2A GLO1 IGFBP7 RBMX ATP6V1G1 MAP1B CRYGS NUCKS1 FABP3 RAB6A NUCLEOLIN RALY GC RPL13 ACTA1 VAMP2 PSMA5 UBA52 AKR7A2 PCP2 DSC3 G6PD SNCG BFSP1 HRG PRDX6 UCHL1 CST3 PPA1 ETFB NUCB1 CFL1 RTN1 IMPG1 PTGDS CRABP1 AK1 ETFA LAP3 TUBB4A ACLY TMSB4X TUBB2B B4GAT1 DLG2 RTN4 TUBB4B HSPB1 ALB MAPK3 PARK7 PDXP MAPK1 HNRNPC CNTN1 LCN2 SYNCRIP TUBA1B COL2A1 APLP1 EIF4A2 CP FBLN1 PSMB1 SH3GL2 AHCYL2 PKM COL1A1 VIM ZNF207 GOLM1 FBLN2 CANX ALDOA PRDX5 MAPT HNRNPM LTBP1 CRTAC1 IMPDH1 CRYGC MDH2 HMGB1 PLG BFSP2 RPS14 ERP29 LMAN1 PCNP TAGLN3 ERICH5 TPM1 MAP2 SOD1 APOD CRYM ATP6V1E1 CFB RBP4 FBN1 WDR1 SPTAN1 EEF2 UBE2N ASRGL1 VAT1L TUBA4A DSTN ATP5F1B
Column: mp0c00411_si_010.xlsx-Matrix_Filtered_Found_in_Min_3-Gene; mp0c00411_si_009.xlsx-Matrix_Filtered_Found_in_Min_3-T_Gene
Caption: mp0c00411_si_010.xlsx

Genes (451): KHSRP B4GAT1 PNPO CCT3 APLP1 UBE2V1 ACTB CORO1B NDRG1 HSPA4L PRDX2 RBP3 PRKCSH HSPE1 ETV7 UBA1 SCRN1 GYG1 RCVRN SNCA HNRNPH1 ILF2 APLP2 LTBP1 HSP90AB1 CST3 COL9A1 GRIFIN ETFB COL18A1 TPI1 DDB1 FGA VCAN IMPA1 CRYGC DKK3 CPE STMN1 MAP1A VAT1 MAPK1 SART3 ALDH1A1 TTR SERPINA1 ENO1 ELOC CRYGS TPPP3 SEMA7A LCN2 GDI2 PGAM1 NUCKS1 PLD3 ACO2 ADIRF TPM1 PRKAR2A TUBB4A COL9A2 CPPED1 ENDOD1 EPB41L3 SPTBN1 PDXP DDX17 RAB1A EEF2 S100B MIF ASRGL1 RAB3A ALYREF CLTC EGFLAM PPP1R7 LSAMP PSIP1 AK1 GUK1 EIF4A2 CARHSP1 ERP29 PCP2 TAGLN3 FABP5 ORM1 KYAT3 HINT1 PPIA GLMN LGALS1 RPSA GANAB ITIH4 MAPT ILF3 ESD STXBP1 A1BG VGF PSMB6 ENO2 CHGA VSIG10L TPPP EEF1E1 F12 FLNA ENPP2 FBLN2 EEF1G PRDX5 HNRNPU SERPINB1 SEMA3F MDH2 PRDX6 CRYBB1 SH3BGRL RPS6 TRMT112 C1QTNF3 SRSF3 ALDH3A1 TPT1 SERPINF1 NSFL1C APP LTBP4 VAT1L EIF2S1 USO1 HNRNPD GPI SEZ6L2 TXN GLO1 NEFL PCBP3 RPL22 COL1A1 CFB HNRNPA3 TUBB4B ATP6V1E1 NELL2 RPL31 YWHAG GLUL AGA RAB14 ELAVL1 HMGA1 CNTN1 HSPA4 ATP1A3 NQO2 MDH1 DPYSL2 KARS1 GNB1 OGN IGFBP7 UCHL1 GC MAP4 ENO3 DAG1 MAPK3 PSMA1 CSPG5 TUBB2B MATR3 GDI1 ATP5F1B CRYBB3 G6PD FARSA CS RPH3A PCP4 SH3GL2 SNCG VCP NONO A2M TUBAL3 HDGF RELN GSN CRYBA2 RPS20 CRYZ HNRNPM TMSB4X PRDX1 PSMA6 CCT5 KHDRBS1 ALDOC ATP6AP2 UNC119 PROS1 CRYBB2 CFH YWHAZ HP1BP3 PEPD TPM3 ATP6V1B2 WFIKKN2 MYL6 CKB CHL1 BFSP2 RBP4 ATP6V1G1 EFEMP1 ERICH5 LIN7A CADM1 QSOX1 CRABP1 HPX RTN1 FUBP1 VTN PKM EEF1A2 TRIM28 SPR TBCA AHSG CTSB HNRNPA1 CRMP1 CA3 CKM RAB11A EPB41L2 CNPY2 NME2 PFN2 AHNAK PGD CDHR1 SPON1 HSPG2 IGF2 APOE LASP1 CLEC3B AHCY SAG CLU SFRP2 F2 IMPG2 VAMP2 RPL29 BFSP1 CCT2 HMGB1 HBB AGT THUMPD1 CHGB TRAPPC3 ETFA ADD1 CLSTN1 ZBTB26 CRYAB KLKB1 HNRNPK C4A FSCN1 DCXR UBE2V2 GNAI2 ALB LGALS3 PPME1 DDAH2 YWHAB PHGDH ABI3BP YWHAH CALR LDHB CNDP2 RBBP4 THBS4 HP PARK7 SEZ6 RTN4 HNRNPC SEPTIN5 ARHGDIA DPP3 DTD1 NPEPPS SPTAN1 VIM FUS EEF1A1 MDN1 PGLS GOT2 TALDO1 PEBP1 SCN2A SYNCRIP PIN1 RESF1 RAN CFL2 PVALB NEO1 STIP1 PAFAH1B2 RAB7A LAP3 ATP6V1H JCHAIN PDC OMG FBN1 OXR1 SOD1 EEF1D HAGH CRYAA CPLX4 COL2A1 RTCB PCMT1 LDHA FGB AHCYL2 PAFAH1B3 GOT1 LMNB2 CFL1 AK2 FMOD P4HB RAB5B MAP2 RPL7 SYN1 SFPQ SNCB HSD17B14 PGM3 PTGDS RPS26 OPTC IMPG1 PLG HSPA1B PURB SNAP25 KRT72 DBI HNRNPA2B1 NUDT5 GNGT1 SERPINH1 MAP1B GOLM1 LHPP PDIA3 MAP1LC3B CA2 RPRD1B HSPD1 TF PSMC3 FABP3 RBMX GPR37 CRYBA1 ATOX1 BASP1 PPM1B NUCB1 CNN3 PCSK1N SEC22B CRYM TARS1 NSF RLBP1 PRSS35 COL11A1 PTMA NEFM BLVRA SCG2 PGK1 TMSB15A TAGLN2 YWHAE TUBA8 STX1B ATP5F1A ATP6V1A C3 ARPP19 CPAMD8 TUBA4A SELENBP1 SPARCL1 CFI MAP6 PLTP TUBA1B SEZ6L EIF5A2 CRTAC1 CDH2 PSMA3 HNRNPAB SH3BGRL3 EEF1B2 ALDOA CTSD SCG3 FKBP1A SNAP91 SNRPE HSPA8 HRG COL5A1 FAM3C CP NUCLEOLIN DPYSL3 GNB3 DPYSL4 HSPA5 YWHAQ NRCAM SPARC GFAP CKMT1A
Column: mp0c00411_si_008.xlsx-Sheet0-Gene_names
Caption: mp0c00411_si_008.xlsx

Genes (34): ALDH1A1 SFRP2 DPYSL3 TUBB NSF PCBP3 SNCG ALB CNTN1 EFEMP1 PHGDH COL18A1 KRT2 AHCY RAB11A CLU KRT10 CTSD KRT1 GC ENPP2 SNCB ATP5F1A TUBA1B UBA1 FABP3 YWHAZ ATP6V1A ADIRF HBB ERP29 YWHAE GAPDH PCP4
Column: mp0c00411.nxml--gene
Caption: are GAPDH physical interaction partners (Figure S5). The significantly enriched proteins are listed in **Table 2**  Relative Protein Enrichment in the Hard Corona (HC) and Soft Corona (SC) of Anionic Light-Activated Liposomes (AL1-PEG and AL2, 50 nm) and Porcine Vitreous Sources Based on the ANOVA Hierarchical Clustering AnalysisaSFRP2PHGDHTUBBRAB11AKRT10KRT1KRT2EFEMP1GAPDHSNCBSNCGATP5F1ANSFTUBA1BPCBP3YWHAZENPP2YWHAEALDH1A1ATP6V1ADPYSL3COL18A1ERP29PCP4ALBADIRFGCHBBFABP3unmappedCLUAHCYUBA1CNTN1CTSD

Genes (68): ATP5F1A PCP4 CLU PTGDS TUBB VCAN AHCY SNCG CRYAA ERP29 ENO1 ADIRF ATP6V1A RAB11A PPIA FABP3 UBA1 PKM ENPP2 AHSG PHGDH CFL1 YWHAH PGK1 TUBA1B ALDOA ALDH1A1 SNCB CRYAB YWHAZ CRYBA2 NRCAM HSP90AA1 NSF HBB PCBP3 GAPDH PEBP1 PARK7 HNRNPA2B1 DPYSL2 CKB CTSD SERPINF1 ALB HSPA8 C4A TF CRYBB3 VIM SPP1 ACTB RBP3 ALDOC GFAP C3 DKK3 EFEMP1 YWHAE CNTN1 SFRP2 CRYBA1 GSN COL18A1 CRMP1 DPYSL3 GC CRYBB2
Column: mp0c00411_si_011.xlsx-ANOVA_and_T-tests_for_selected-T_Gene
Caption: mp0c00411_si_011.xlsx

Paper: PMC7856631
